Paper: PMC11923864
Source: Rummagene, which extracts columns of genes from supplementary tables. Genes are given as human symbols even where the study used another organism, and not in the table's order.

Column: ADVS-12-2413713-s002.xlsx-Fe3O4_SiO2_NPC_of_HSA_spike-in-Unnamed_0
Genes (637): A1BG, A2M, ABI3BP, ABRACL, ACTB, ACTBL2, ACTG1, ACTN1, ACTR2, ACTR3, ADAMDEC1, ADAMTSL4, ADH4, AFM, AGRN, AGT, AHNAK, AHSG, AK1, AKAP9, ALAD, ALB, ALDOA, AMBP, ANG, ANGPT1, ANGPTL3, ANGPTL6, ANK1, ANTXR1, ANTXR2, ANXA1, ANXA2, APCS, APMAP, APOA1, APOA2, APOA4, APOA5, APOB, APOC1, APOC2, APOC3, APOC4, APOD, APOE, APOF, APOH, APOL1, APOM, APP, APRT, ARAP1, ARHGAP18, ARHGAP35, ARHGAP4, ARHGDIB, ARPC1B, ARPC2, ARPC3, ARPC4, ARPC5, ASPN, ATF6B, ATP2A3, ATP5F1A, ATP5F1B, ATRN, AZGP1, AZU1, B2M, B4GALT1, BCAP31, BCHE, BDNF, BLVRB, BMP1, BPI, BPIFB1, BTD, C1QA, C1QB, C1QC, C1QTNF3, C1R, C1RL, C1S, C1orf56, C2, C3, C4A, C4B, C4BPA, C4BPB, C5, C6, C7, C8A, C8B, C8G, C9, CA1, CA2, CALML5, CAMP, CAP1, CAPN1, CAPN2, CAPNS1, CAPZB, CAVIN2, CCL14, CCL16, CCL18, CCL21, CCL5, CCN2, CCN5, CCT3, CCT4, CCT7, CD109, CD14, CD163, CD36, CD40LG, CD44, CD47, CD5L, CD9, CDC42, CDH1, CDH13, CDH5, CDHR5, CDK2, CES1, CETP, CFB, CFD, CFH, CFHR1, CFHR2, CFHR3, CFHR5, CFI, CFL1, CFP, CHAD, CHI3L1, CHID1, CHL1, CILP, CKM, CLEC3B, CLIC1, CLSTN1, CLTC, CLU, CNDP1, COCH, COL12A1, COL16A1, COL18A1, COL1A1, COL1A2, COL4A2, COL6A1, COL6A2, COL6A3, COLEC10, COLEC11, COMP, CORO1A, CORO1C, CP, CPB2, CPN1, CPN2, CPXM1, CRP, CRTAC1, CSRP1, CST3, CTSC, CTSD, CTSF, CTSG, CTSH, CTSS, CTSW, CXCL12, CXCL5, CYB5R3, CYFIP1, DCXR, DEFA1, DEFA3, DEFA5, DIAPH1, DIPK2A, DMTN, DNAJC3, DOK3, DPP4, DSC3, DSG1, ECM1, EEF2, EFEMP1, EHD1, EHD3, EIF4G3, EIF5A, ELANE, EMILIN1, ENO1, ENO3, ENPP2, EPB42, EPX, ERAP1, ERP44, EXT1, EZR, F10, F11, F11R, F12, F13A1, F13B, F2, F5, F7, F8, F9, FAH, FAP, FBLN1, FBLN7, FBN1, FCGBP, FCN1, FCN2, FCN3, FERMT3, FETUB, FGA, FGB, FGFBP2, FGG, FGL2, FHL1, FLNA, FN1, FSTL1, FUT8, FYB1, G6PD, GAPDH, GC, GGH, GLG1, GLTPD2, GNAI2, GNB1, GOLM1, GP1BA, GP1BB, GP5, GP9, GPLD1, GPT2, GPX1, GPX3, GRN, GSN, GSTO1, GSTP1, GSTT1, H1-4, H1-5, H2AC21, H2BC15, H3C1, H4C1, HABP2, HAMP, HBA1, HBB, HBD, HBG1, HGFAC, HJV, HLA-A, HMGB2, HNRNPDL, HP, HPR, HPRT1, HPSE, HPX, HRG, HRNR, HSP90B1, HSPA5, HSPA8, HSPE1, HSPG2, HTRA1, HYI, HYOU1, ICAM1, ICOSLG, IDH2, IGF1, IGF2, IGFALS, IGFBP2, IGFBP3, IGFBP4, IGFBP5, IGFBP6, IGFBP7, IGK, IGLL1, IL1RAP, ILF2, ILK, INHBB, INHBC, INHBE, INSL3, IST1, ITGA2B, ITGA6, ITGAM, ITGB1, ITGB3, ITIH1, ITIH2, ITIH3, ITIH4, ITM2B, JCHAIN, KLKB1, KNG1, KPNB1, KPRP, KRT1, KRT10, KRT14, KRT16, KRT2, KRT5, KRT6A, KRT6B, KRT6C, KRT78, KRT9, KRTDAP, LAMP2, LBP, LCAT, LCN2, LCP1, LDHA, LDHB, LEAP2, LECT2, LGALS3, LGALS3BP, LGALSL, LIMS1, LIPG, LOC102724971, LOX, LPA, LRG1, LTA4H, LTBP1, LTF, LUM, LYVE1, LYZ, MAN1A1, MAN1A2, MANF, MAPK1, MAPRE1, MAPRE2, MARCO, MASP1, MASP2, MB, MBL2, MDH2, MED30, MFAP5, MGAT1, MGP, MIF, MINPP1, MMP1, MMP14, MMP19, MMP3, MMP9, MMRN1, MNDA, MPIG6B, MPO, MPP1, MSN, MST1, MYH9, MYL6, NAGLU, NAP1L1, NAPA, NOTCH3, NOTUM, NPNT, NRGN, NRP1, OAF, OBSCN, OLA1, OLFML1, OLFML3, ORM1, ORM2, OSTF1, P4HB, PABPC1, PADI4, PAM, PAMR1, PAPLN, PARVB, PCBP2, PCOLCE, PCOLCE2, PCSK6, PCSK9, PCYOX1, PDCD10, PDGFA, PDGFB, PDGFC, PDGFD, PDIA3, PEBP4, PECAM1, PEPD, PF4, PF4V1, PFKP, PFN1, PGK1, PGLYRP2, PI16, PIGR, PKM, PLA1A, PLA2G4B, PLA2G7, PLAT, PLEK, PLG, PLS3, PLTP, PLXDC2, PLXND1, PON1, PON3, POSTN, PPBP, PPIA, PPIB, PRAP1, PRDX1, PRDX2, PRDX5, PRDX6, PRG2, PRG4, PRNP, PROC, PROCR, PROS1, PROZ, PRPS1, PRTN3, PSAP, PTGDS, PTP4A2, PTPRG, PTPRJ, PVR, PXDN, PZP, QSOX1, RAB10, RAB15, RAB27B, RAB35, RAC2, RAN, RAP1A, RAP1B, RAP2B, RARRES2, RASA3, RASGRP2, RBP4, REG3A, RELN, RHOA, RNASE1, RNASE2, RNASE3, RNASE4, RNASE6, RPS10, RPS2, RSU1, S100A11, S100A12, S100A4, S100A7, S100A8, S100A9, SAA1, SAA4, SBSN, SCGB3A1, SELENOP, SELL, SEMA4B, SEPTIN2, SERPINA1, SERPINA10, SERPINA11, SERPINA3, SERPINA4, SERPINA5, SERPINA6, SERPINA7, SERPINC1, SERPIND1, SERPINE1, SERPINE2, SERPINF1, SERPINF2, SERPING1, SFRP4, SFTPB, SHBG, SLC25A5, SLC2A1, SLC39A10, SLC4A1, SLPI, SNED1, SNRPE, SOD3, SPARC, SPINK5, SPP2, SPTA1, SPTB, SRC, SRGN, SSC5D, ST13, ST3GAL6, ST6GAL1, STC2, STIP1, STOM, STOML3, SVEP1, SYK, TAGLN2, TBXAS1, TCN2, TF, TFPI, TGFB1, TGFB2, TGFBI, THBS1, THBS4, TIMP1, TIMP3, TKT, TLN1, TMSB4X, TNC, TNN, TNXB, TPI1, TPM4, TPP1, TSKU, TTK, TTR, TUBA1A, TUBA1C, TUBA4A, TUBA4B, TUBA8, TUBB, TUBB1, TXN, TYMP, UNC13D, USP14, UXS1, VASN, VASP, VCAM1, VCL, VCP, VEGFC, VIT, VTA1, VTN, VWF, WARS1, WDR1, XYLT2, YWHAQ, YWHAZ, ZG16, ZYX

Column: ADVS-12-2413713-s002.xlsx-Fe3O4_SiO2_NP_of_LTF_spike-in-Unnamed_0
Genes (525): A1BG, A2M, ABRACL, ACTB, ACTBL2, ACTN1, ACTR2, ACTR3, ADAM10, ADAMTS13, ADAMTSL4, ADH4, ADIPOQ, AFM, AGRN, AGT, AHNAK, AHSG, ALB, ALDOA, ALDOB, AMBP, ANG, ANGPT1, ANGPTL6, ANK1, ANPEP, ANTXR1, ANTXR2, ANXA1, APCS, APMAP, APOA1, APOA2, APOA4, APOA5, APOB, APOC1, APOC2, APOC3, APOC4, APOD, APOE, APOF, APOH, APOL1, APOM, APP, APRT, ARPC1B, ARPC2, ARPC3, ARPC4, ARPC5, ASAP1, ASPN, ATF6B, ATP5F1A, ATP5F1B, ATRN, AZGP1, AZU1, B2M, B4GALT1, BCHE, BDNF, BLVRB, BMP1, BPI, BPIFB1, BTD, C1QA, C1QB, C1QC, C1QTNF3, C1R, C1RL, C1S, C1orf56, C2, C3, C4A, C4B, C4BPA, C4BPB, C5, C6, C7, C8A, C8B, C8G, C9, CAMP, CAP1, CAPN1, CAPN2, CAPNS1, CCL14, CCL16, CCL18, CCL21, CCL5, CCN2, CCN5, CCT3, CD14, CD36, CD44, CD5L, CD9, CD99, CDC42, CDH1, CDH5, CES1, CETP, CFB, CFD, CFH, CFHR1, CFHR2, CFHR3, CFHR4, CFHR5, CFI, CFL1, CFP, CHAD, CHI3L1, CHID1, CILP, CLEC3B, CLIC1, CLSTN1, CLTC, CLU, CNDP1, COCH, COL12A1, COL14A1, COL18A1, COL1A2, COL4A2, COL6A1, COL6A2, COL6A3, COLEC10, COLEC11, COMP, CORO1A, CORO1C, CP, CPB2, CPN1, CPN2, CPXM1, CRP, CRTAC1, CST3, CTSA, CTSC, CTSG, CTSH, CTSS, CTSW, CYB5R3, CYFIP1, DCXR, DEFA1, DEFA5, DIPK2A, DKK1, DMTN, DNAJB11, DNM2, DPYSL2, DSC3, ECM1, ECM2, EEF1G, EEF2, EFEMP1, EFHD2, EIF4G3, EIF5A, ELANE, EMILIN1, ENO3, ENPP2, EPX, ERP44, EXT1, EZR, F10, F11, F12, F13A1, F13B, F2, F5, F7, F8, F9, FBLN1, FBLN7, FBN1, FBN2, FCGBP, FCGR3A, FCN1, FCN2, FCN3, FERMT3, FETUB, FGA, FGB, FGFBP2, FGG, FGL2, FLNA, FN1, FSTL1, FUT8, FYB1, G6PD, GALNT2, GAPDH, GC, GFRA2, GLG1, GLTPD2, GNAI2, GNB1, GNB2, GP1BA, GP1BB, GP5, GP9, GPLD1, GPX1, GPX3, GRB2, GRN, GSN, GSTT1, H1-4, H1-5, H4C1, HABP2, HAMP, HBA1, HBB, HBD, HGFAC, HLA-B, HMGB2, HP, HPR, HPSE, HPX, HRG, HRNR, HSPA5, HSPA8, HSPG2, HTRA1, HYOU1, ICAM1, IGF1, IGF2, IGFALS, IGFBP2, IGFBP3, IGFBP4, IGFBP5, IGFBP6, IGFBP7, IGLL1, IL1RAP, ILF3, ILK, INHBC, INHBE, INSL3, ITGA2B, ITGA6, ITGAM, ITGB1, ITGB2, ITGB3, ITIH1, ITIH2, ITIH3, ITIH4, ITM2B, JCHAIN, KLKB1, KNG1, KRT1, KRT10, KRT14, KRT2, KRT6A, KRT9, KRTDAP, LBP, LCAT, LCP1, LCP2, LDHA, LDHB, LECT2, LGALS3, LGALS3BP, LIMS1, LIPG, LOC102724971, LPA, LRG1, LRRC59, LTBP1, LTBP2, LTF, LUM, LYZ, MAN1A1, MAN1A2, MAN2A1, MANF, MAPRE2, MARCO, MASP1, MASP2, MBL2, METRNL, MGAT1, MGP, MINPP1, MMP1, MMP19, MMP9, MMRN1, MNDA, MPIG6B, MPO, MPP1, MSN, MST1, MYH9, MYL6, NID1, NOTCH3, NOTUM, NPNT, NRGN, NRP1, OAF, OLA1, OLFML1, OLFML3, ORM1, ORM2, OSTF1, P4HB, PABPC1, PAM, PAMR1, PARVB, PCOLCE, PCOLCE2, PCSK6, PCSK9, PCYOX1, PDGFA, PDGFB, PDGFC, PDGFD, PDIA5, PEBP4, PEPD, PF4, PF4V1, PFN1, PGLYRP1, PGLYRP2, PIGR, PIP4K2A, PKM, PLA1A, PLA2G7, PLAT, PLEK, PLG, PLTP, PNP, PON1, PON3, POSTN, PPBP, PPIA, PPIB, PRAP1, PRDX6, PRG2, PRG3, PRG4, PRNP, PROC, PROS1, PRTN3, PTGDS, PTPRJ, PTPRS, PXDN, PZP, QSOX1, RAB15, RAB27B, RAB35, RAC1, RAC2, RAN, RAP1A, RAP1B, RAP2B, RARRES2, RASGRP2, RBP4, RELN, RHOA, RNASE1, RNASE2, RNASE3, RNASE4, RNASE6, RPS10, RSU1, S100A4, S100A6, S100A8, S100A9, SAA1, SAA4, SBSN, SELENOP, SELL, SEMA3B, SERPINA1, SERPINA10, SERPINA11, SERPINA3, SERPINA4, SERPINA5, SERPINA6, SERPINA7, SERPINC1, SERPIND1, SERPINE1, SERPINE2, SERPINF1, SERPINF2, SERPING1, SFRP4, SFTPB, SHBG, SLC4A1, SLPI, SNED1, SPINK5, SPON1, SPP2, SPTA1, SPTB, SRC, SRGN, SSC5D, ST3GAL6, ST6GAL1, STC2, STIP1, STOM, SUN3, SVEP1, TAGLN2, TBXAS1, TCN2, TF, TFPI, TFRC, TGFB1, TGFBI, THBS1, THBS4, TIMP1, TIMP3, TKT, TLL2, TLN1, TMSB4X, TNC, TNXB, TPM4, TSKU, TTK, TTR, TUBA1B, TUBA1C, TUBA4A, TUBB, TUBB1, TXN, TYMP, VASP, VAT1, VCAN, VCL, VEGFC, VIT, VTN, VWF, WARS1, WDR1, YWHAQ, YWHAZ, ZYX

Column: ADVS-12-2413713-s002.xlsx-Fe3O4_SiO2_NPC_of_C1QA_spike-in-Unnamed_0
Genes (611): A1BG, A2M, ABI3BP, ACSL1, ACTB, ACTBL2, ACTG1, ACTN1, ACTR3, ADAMDEC1, ADAMTS13, ADAMTSL2, ADAMTSL4, ADH4, AFM, AGRN, AGT, AHNAK, AHSG, AK1, AKAP9, ALB, ALCAM, ALDH1A1, ALDOA, ALDOB, ALDOC, AMBP, ANG, ANGPT1, ANGPTL3, ANGPTL6, ANK1, ANPEP, ANTXR1, ANTXR2, ANXA1, ANXA2, AOC3, APCS, APMAP, APOA1, APOA2, APOA4, APOA5, APOB, APOC1, APOC2, APOC3, APOC4, APOD, APOE, APOF, APOH, APOL1, APOM, APP, APRT, ARHGAP35, ARPC1B, ARPC4, ASPH, ASPN, ATF6B, ATP5F1A, ATRN, AZGP1, AZU1, B2M, B4GALT1, BCAP31, BCHE, BDNF, BLVRB, BMP1, BPI, BPIFB1, BTD, C1QA, C1QB, C1QC, C1QTNF3, C1R, C1RL, C1S, C1orf56, C2, C3, C4A, C4B, C4BPA, C4BPB, C5, C6, C7, C8A, C8B, C8G, C9, CA1, CA2, CAMP, CAND1, CAP1, CAPN1, CAPN2, CAPNS1, CCL14, CCL16, CCL18, CCL21, CCL5, CCN2, CCN5, CCT3, CCT4, CCT7, CD109, CD14, CD163, CD44, CD5L, CD9, CD99, CDC42, CDH1, CDH13, CDH5, CES1, CETP, CFB, CFD, CFH, CFHR1, CFHR2, CFHR3, CFHR4, CFHR5, CFI, CFL1, CFP, CHAD, CHI3L1, CHL1, CILP, CKM, CLEC11A, CLEC3B, CLSTN1, CLU, CNDP1, COCH, COL12A1, COL16A1, COL18A1, COL1A1, COL1A2, COL4A2, COL6A1, COL6A2, COL6A3, COLEC10, COLEC11, COMP, CORO1A, CORO1C, CP, CPB2, CPN1, CPN2, CPQ, CPXM1, CR2, CRISP3, CRP, CRTAC1, CST3, CTBS, CTSC, CTSD, CTSF, CTSG, CTSH, CTSS, CTSW, CXCL12, CXCL5, CYFIP1, DBH, DCXR, DEFA1, DEFA5, DIPK2A, DMKN, DNAJB11, DNAJC3, DPP4, DSC1, DSC3, ECM1, ECM2, EEF1G, EEF2, EFEMP1, EHD3, EIF5A, ELANE, EMILIN1, ENPP2, EPB42, EPX, ERAP1, ERP44, ETF1, EXT1, EXT2, EXTL2, EZR, F10, F11, F12, F13A1, F13B, F2, F5, F7, F8, F9, FAH, FAP, FBLN1, FBLN7, FBN1, FCGBP, FCN1, FCN2, FCN3, FCRL5, FERMT3, FETUB, FGA, FGB, FGFBP2, FGG, FLNA, FN1, FSTL1, FUCA2, FUT8, G6PD, GAPDH, GC, GGH, GLG1, GLTPD2, GNPTG, GOLM1, GP1BA, GP1BB, GP5, GP9, GPLD1, GPX3, GRN, GSN, GSTO1, H1-4, H1-5, H2BC15, H3C1, H4C1, HABP2, HAMP, HBA1, HBB, HBD, HGFAC, HJV, HLA-A, HMCN2, HMGB2, HNRNPDL, HP, HPR, HPSE, HPX, HRG, HSP90B1, HSPA5, HSPA8, HSPG2, HTRA1, HYAL1, HYI, HYOU1, ICAM1, ICOSLG, IGF1, IGF2, IGFALS, IGFBP2, IGFBP3, IGFBP4, IGFBP5, IGFBP6, IGFBP7, IGLL1, IHH, IL1RAP, ILK, INHBB, INHBC, INHBE, INSL3, ISLR, ITGA2, ITGA2B, ITGA6, ITGAM, ITGB1, ITGB3, ITIH1, ITIH2, ITIH3, ITIH4, ITM2B, JCHAIN, KCTD12, KLKB1, KNG1, KRT1, KRT10, KRT14, KRT16, KRT2, KRT5, KRT6B, KRT6C, KRT9, KRTDAP, LAMP1, LAMP2, LBP, LCAT, LCP1, LCP2, LDHA, LECT2, LGALS3, LGALS3BP, LIMS1, LIPG, LOC102724971, LOX, LPA, LRG1, LTA4H, LTBP1, LTBP2, LTF, LUM, LY6G6F, LYVE1, LYZ, MADCAM1, MAN1A1, MAN1A2, MAN2A1, MAN2A2, MANF, MAPK1, MARCO, MASP1, MASP2, MB, MBL2, MFAP4, MFAP5, MFGE8, MGAT1, MGP, MINPP1, MMP1, MMP14, MMP19, MMP2, MMP3, MMP9, MMRN1, MMRN2, MNDA, MPIG6B, MPO, MSN, MST1, MYH9, MYL6, MYOC, NAGLU, NAP1L1, NCAM1, NEO1, NID1, NOTCH3, NPNT, NRP1, OAF, OBSCN, OGN, OLA1, OLFML3, OMD, ORM1, ORM2, PA2G4, PABPC1, PADI4, PAM, PAMR1, PAPLN, PARVB, PCDH12, PCOLCE, PCOLCE2, PCSK6, PCSK9, PCYOX1, PDCD10, PDCD6, PDGFA, PDGFB, PDGFC, PDGFD, PDIA3, PDIA6, PEBP4, PEPD, PF4, PF4V1, PFN1, PGK1, PGLYRP1, PGLYRP2, PI16, PIGR, PKM, PLA1A, PLA2G4B, PLA2G7, PLAT, PLEK, PLG, PLS1, PLS3, PLTP, PLXDC2, PLXNB1, PLXND1, PON1, PON3, POSTN, PPBP, PPIA, PPIB, PRAP1, PRDX1, PRDX2, PRDX5, PRDX6, PRELP, PRG2, PRG4, PRNP, PROC, PROCR, PROS1, PROZ, PRPS1, PRSS3, PRTN3, PSAP, PTGDS, PTP4A2, PTPRG, PTPRS, PVR, PXDN, PZP, QSOX1, RAB10, RAB15, RAB27B, RAB35, RAB5A, RAN, RAP1B, RARRES2, RBP4, RELN, RHOA, RNASE1, RNASE2, RNASE3, RNASE4, RNASE6, RNH1, ROBO4, RPS8, RSU1, S100A12, S100A4, S100A8, S100A9, SAA1, SAA4, SBSN, SCGB3A1, SELENOP, SELL, SEMA4B, SERPINA1, SERPINA10, SERPINA11, SERPINA3, SERPINA4, SERPINA5, SERPINA6, SERPINA7, SERPINB5, SERPINC1, SERPIND1, SERPINE1, SERPINE2, SERPINF1, SERPINF2, SERPING1, SFRP4, SFTPB, SHBG, SHH, SKAP2, SLC2A1, SLC3A2, SLC4A1, SLPI, SND1, SNED1, SOD3, SPARC, SPINK5, SPON1, SPP2, SPTA1, SPTB, SRC, SRGN, SSC5D, ST3GAL6, ST6GAL1, STAB1, STC2, STIP1, STOM, STOML3, SVEP1, TAGLN2, TCN2, TF, TFPI, TFRC, TGFB1, TGFBI, TGFBR3, THBS1, THBS4, TIE1, TIMP1, TIMP2, TIMP3, TKT, TLN1, TMSB4X, TNC, TNN, TNXB, TPM4, TPP1, TRHDE, TSKU, TTR, TUBA1C, TUBA4A, TUBB, TUBB1, TYMP, UNC13D, VASN, VASP, VAT1, VCAM1, VCL, VEGFC, VNN1, VTN, VWF, WARS1, WDR1, XYLT2, YWHAQ, YWHAZ, ZYX

Column: ADVS-12-2413713-s002.xlsx-Pure_serum-PG_Genes
Genes (260): A1BG, A2M, ACTB, ADA2, ADAMTSL4, AFM, AGT, AHSG, AKAP9, ALB, ALDOB, AMBP, AMPD3, ANPEP, APCS, APMAP, APOA1, APOA2, APOA4, APOB, APOC1, APOC2, APOC3, APOC4, APOD, APOE, APOF, APOH, APOL1, APOM, ATRN, AZGP1, B3GNT8, B4GALT1, BCHE, BST1, BTD, C1QA, C1QB, C1QC, C1R, C1RL, C1S, C1orf56, C2, C3, C4A, C4B, C4BPA, C4BPB, C5, C6, C7, C8A, C8B, C8G, C9, CA1, CA2, CACNA2D1, CAMP, CAT, CD14, CD44, CD5L, CD93, CDH5, CETP, CFB, CFD, CFH, CFHR1, CFHR2, CFHR3, CFHR5, CFI, CFP, CLEC3B, CLTC, CLU, CNDP1, COL18A1, COL6A3, COMP, CP, CPB2, CPN1, CPN2, CPQ, CRTAC1, CST3, CTSG, DBH, DOCK10, DSP, ECM1, EFEMP1, EIF4G3, EVPL, F10, F11, F12, F13B, F2, F5, F7, F9, FBLN1, FCGBP, FCGR3A, FCN2, FCN3, FERMT3, FETUB, FGA, FN1, FSTL1, FUCA1, GC, GGH, GP1BA, GP5, GPLD1, GPX3, GSN, H4C1, HABP2, HBA1, HBB, HBD, HGFAC, HP, HPR, HPSE, HPX, HRG, HYI, ICOSLG, IGF1, IGF2, IGFALS, IGFBP3, IGLL1, IL1RAP, INHBC, ITGA2B, ITIH1, ITIH2, ITIH3, ITIH4, JCHAIN, KLKB1, KNG1, KRT1, KRT10, KRT14, KRT2, KRT4, KRT5, KRT6C, KRT9, LAMP2, LBP, LCAT, LCP1, LGALS3BP, LOC102724971, LPA, LRG1, LRP1, LTF, LUM, LYVE1, LYZ, MAN1A1, MASP1, MASP2, MBL2, MINPP1, MMP2, MMP9, MMRN1, MSN, MST1, NCKAP1, OBSCN, ORM1, ORM2, P4HB, PCOLCE, PCYOX1, PDLIM1, PEPD, PF4, PF4V1, PFN1, PGLYRP2, PI16, PIGR, PLG, PLTP, PLXDC2, PON1, PON3, PPBP, PRDX1, PRDX2, PRG2, PRG4, PROC, PROCR, PROS1, PROZ, QSOX1, RAP1B, RBP4, REG3A, RSU1, SAA1, SAA4, SELENOP, SELL, SERPINA1, SERPINA10, SERPINA3, SERPINA4, SERPINA5, SERPINA6, SERPINA7, SERPINC1, SERPIND1, SERPINE1, SERPINF1, SERPINF2, SERPING1, SHBG, SPARC, SPP2, SPTB, TAGLN2, TF, TFPI, TFRC, TGFB1, TGFBI, THBS1, THBS4, TLN1, TMEM198, TMSB4X, TNXB, TPM4, TRHDE, TTR, TUBA1B, TUBB, TXNL1, VASN, VTN, VWF

Column: ADVS-12-2413713-s002.xlsx-CeO2_NPC_of_HSA_spike-in-Unnamed_0
Genes (954): A1BG, A2M, ABI3BP, ABRACL, ACAA1, ACE, ACP5, ACTBL2, ACTN1, ACTN4, ACTR2, ACTR3, ADAM10, ADAMDEC1, ADAMTS13, ADAMTSL2, ADAMTSL4, ADGRF5, ADGRG6, ADGRL4, ADH1A, ADH1B, ADH4, ADIPOQ, ADSL, AEBP1, AFM, AGA, AGRN, AGT, AHSG, AHSP, AIMP1, AK1, AKAP9, ALB, ALCAM, ALDH1A1, ALDOA, ALDOB, ALDOC, ALPL, AMBP, ANG, ANGPT1, ANGPTL3, ANGPTL6, ANGPTL8, ANK1, ANPEP, ANTXR1, ANTXR2, ANXA1, AOC3, APCS, APLP1, APLP2, APMAP, APOA1, APOA2, APOA4, APOA5, APOB, APOC1, APOC2, APOC3, APOC4, APOD, APOE, APOF, APOH, APOL1, APOM, APP, APRT, ARF4, ARF6, ARHGAP1, ARHGAP18, ARHGDIB, ARPC1B, ARPC2, ARPC3, ARPC4, ARSA, ART3, ASGR2, ASPN, ASS1, ATF6, ATP2A3, ATP6AP1, ATRN, AXL, AZGP1, AZU1, B2M, B3GNT2, B4GALT1, B4GALT5, B4GAT1, BAG6, BASP1, BCHE, BDNF, BGN, BIN2, BLVRB, BMP1, BPGM, BPIFB1, BST1, BTD, C1QA, C1QB, C1QC, C1QTNF1, C1QTNF3, C1QTNF5, C1R, C1RL, C1S, C1orf56, C2, C3, C4A, C4B, C4BPA, C4BPB, C5, C6, C7, C8A, C8B, C8G, C9, CA1, CA2, CACNA2D1, CADM1, CALD1, CALR, CAMP, CAND1, CANX, CAP1, CAPG, CAPN1, CAPN2, CAPNS1, CAPZA1, CAPZA2, CAPZB, CARHSP1, CAVIN2, CBLN4, CBR1, CCDC126, CCDC80, CCL16, CCL18, CCL21, CCL5, CCN2, CCN3, CCN5, CCT2, CCT3, CCT4, CCT5, CCT7, CCT8, CD109, CD14, CD163, CD248, CD36, CD44, CD47, CD59, CD5L, CD84, CD9, CD93, CD99, CDH1, CDH13, CDH2, CDH5, CDH6, CDHR2, CDHR5, CEACAM1, CES1, CETP, CFB, CFD, CFH, CFHR1, CFHR2, CFHR3, CFHR4, CFHR5, CFI, CFL1, CFP, CHAD, CHI3L1, CHID1, CHL1, CHRDL1, CHRDL2, CILP, CILP2, CKM, CLEC11A, CLEC3B, CLIC1, CLSTN1, CLTC, CLU, CNDP1, CNN2, CNTN1, COL12A1, COL14A1, COL15A1, COL18A1, COL1A1, COL1A2, COL3A1, COL4A2, COL6A1, COL6A2, COL6A3, COLEC10, COLEC11, COMP, CORO1A, CORO1C, CP, CPB2, CPN1, CPN2, CPQ, CPS1, CREG1, CRELD1, CRHBP, CRMP1, CRP, CRTAC1, CSF1R, CSK, CST3, CST6, CSTB, CTBS, CTSA, CTSC, CTSD, CTSF, CTSG, CTSH, CTSL, CTSS, CTSW, CTSZ, CTTN, CXCL12, CYFIP1, DAG1, DBH, DBNL, DCXR, DEFA5, DHX15, DIAPH1, DIPK2A, DKK3, DMKN, DMTN, DNAJC3, DNM1L, DNM2, DOK3, DPEP2, DPP4, DPYSL2, DSC1, DSC3, DSG2, DSTN, DUSP3, ECM1, ECM2, EEF1D, EEF1G, EEF2, EFEMP1, EGFR, EHD1, EIF2S1, EIF4A1, EIF4G3, EIF5, ELANE, EMILIN1, ENG, ENO1, ENO3, ENPEP, ENPP2, EPB41, EPB42, EPX, ESAM, ETF1, EXT1, EXT2, EXTL2, EZR, F10, F11, F11R, F12, F13A1, F13B, F2, F5, F7, F8, F9, FABP1, FABP4, FAH, FAM20C, FAM3C, FAP, FBLN1, FBLN5, FBLN7, FBN1, FBXO7, FCGBP, FCGR3A, FCGR3B, FCN1, FCN2, FCN3, FERMT3, FETUB, FGA, FGB, FGFR1, FGFR4, FGG, FGL2, FHL1, FLNA, FLNC, FLT4, FN1, FSCN1, FSTL1, FTL, FUCA1, FUCA2, FUT8, FYB1, G6PD, GALNT2, GANAB, GAPDH, GAS6, GBA1, GC, GDI2, GGH, GHR, GLB1, GLG1, GLIPR2, GLTPD2, GNAI2, GNAQ, GNB1, GNPTG, GOLM1, GOT1, GP1BA, GP1BB, GP5, GP9, GPC1, GPI, GPLD1, GPNMB, GPT, GPX1, GPX3, GPX4, GRB2, GRHPR, GSN, GSR, GSS, GSTO1, GSTP1, H4C1, H6PD, HABP2, HAMP, HBA1, HBB, HBD, HBG1, HEG1, HGFAC, HLA-A, HLA-C, HMCN2, HNRNPK, HNRNPU, HP, HPR, HPRT1, HPSE, HPX, HRG, HSD11B1, HSP90AA1, HSP90AB1, HSP90B1, HSPA13, HSPA4, HSPA5, HSPA6, HSPA8, HSPA9, HSPB1, HSPG2, HTRA1, HYAL1, HYOU1, ICAM1, ICAM2, ICAM3, ICOSLG, IDH1, IDH2, IGDCC4, IGF1, IGF2, IGF2R, IGFALS, IGFBP2, IGFBP3, IGFBP4, IGFBP5, IGFBP6, IGFBP7, IGLL1, IHH, IL1R2, IL1RAP, IL6ST, ILF2, ILF3, ILK, INHBC, INHBE, INPP5D, ISLR, ITGA2, ITGA2B, ITGA5, ITGA6, ITGAM, ITGB1, ITGB3, ITIH1, ITIH2, ITIH3, ITIH4, ITIH5, ITLN1, ITM2B, JCHAIN, JUP, KATNAL2, KCTD12, KIT, KLKB1, KNG1, KPNB1, KRT1, KRT10, KRT14, KRT16, KRT17, KRT2, KRT31, KRT4, KRT5, KRT6A, KRT6B, KRT6C, KRT78, KRT85, KRT86, KRT9, KRTDAP, L1CAM, LAMA2, LAMB1, LAMB2, LAMC1, LAMP1, LAMP2, LASP1, LBP, LCAT, LCN2, LCP1, LCP2, LDHA, LDHB, LECT2, LGALS1, LGALS3, LGALS3BP, LGALSL, LILRA3, LILRB5, LIMS1, LIPA, LIPC, LMNA, LOC102724971, LPA, LPL, LRG1, LRP1, LSAMP, LTA4H, LTBP1, LTF, LUM, LXN, LY6G6F, LYPLA1, LYVE1, LYZ, MADCAM1, MAN1A1, MAN1A2, MAN2A1, MAN2A2, MANBA, MANF, MAPRE1, MAPRE2, MARCO, MASP1, MASP2, MB, MBL2, MCAM, MDH1, MEGF10, MEGF8, MERTK, MET, MFAP5, MFGE8, MGAT1, MGAT5, MGP, MIA3, MIF, MINPP1, MMP1, MMP14, MMP19, MMP2, MMP3, MMP7, MMP9, MMRN1, MMRN2, MNDA, MPIG6B, MPO, MPP1, MRC2, MSLN, MSN, MST1, MSTN, MTHFD1, MTPN, MYH9, MYL6, MYL9, MYOC, NAGLU, NAGPA, NAPA, NBL1, NCAM1, NCAM2, NECTIN1, NEGR1, NEO1, NID1, NID2, NIF3L1, NOTCH2, NOTCH3, NOTUM, NPC2, NPNT, NRGN, NRP1, NRP2, NTRK2, NUCB1, OAF, OGN, OIT3, OLA1, OLFM1, OLFML1, OLFML3, ORM1, ORM2, OSCAR, OSMR, OSTF1, OXSR1, P4HB, PA2G4, PAM, PAMR1, PAPLN, PARK7, PARVB, PCBP2, PCDH12, PCMT1, PCOLCE, PCOLCE2, PCSK1N, PCSK6, PCSK9, PCYOX1, PDCD1LG2, PDCD6, PDCD6IP, PDGFA, PDGFB, PDGFRB, PDIA3, PDIA4, PDIA5, PDIA6, PDLIM1, PDLIM5, PEBP4, PECAM1, PEPD, PF4, PF4V1, PFKL, PFN1, PGAM1, PGD, PGK1, PGLYRP1, PGLYRP2, PGM1, PGP, PGRMC1, PI16, PIGR, PIP4K2A, PKM, PLA1A, PLA2G7, PLD4, PLEK, PLG, PLS1, PLS3, PLTP, PLXDC2, PLXNB1, PLXNB2, PLXND1, PNP, PODXL, POMGNT1, PON1, PON3, POSTN, PPBP, PPIA, PPIB, PPIC, PPM1A, PPP1CA, PPP1R7, PRAP1, PRDX1, PRDX2, PRDX3, PRDX5, PRDX6, PRG2, PRG4, PRKAR1A, PRKCSH, PROC, PROCR, PROS1, PROZ, PRPS1, PRPSAP2, PRSS1, PRSS2, PRTN3, PSAP, PSMA1, PSMA3, PSMA4, PSMA5, PSMA6, PSMB1, PSMB5, PSMB6, PSMB8, PSMC3, PSMC6, PSMD1, PSMD11, PSMD5, PSMD9, PSME1, PSMF1, PSTPIP2, PTGDS, PTGES3, PTP4A1, PTPRB, PTPRC, PTPRF, PTPRG, PTPRJ, PTPRM, PTPRS, PTPRZ1, PTX3, PVR, PXDN, PZP, QSOX1, RAB10, RAB14, RAB1B, RAB27B, RAB35, RAB5B, RAB7A, RAB8A, RAB8B, RAC1, RAC2, RAD23B, RAN, RAP1B, RARRES2, RASGRP2, RBP4, RDX, REG1A, REG3A, RELN, RETN, RHOA, RNASE1, RNASE3, RNASE4, RNASET2, RNH1, ROBO4, RPLP1, RPSA, RSU1, RTCA, RTN4RL2, S100A11, S100A12, S100A4, S100A8, S100A9, SAA1, SAA2, SAA4, SAR1A, SBSN, SCGB1A1, SCGB3A1, SCPEP1, SELENBP1, SELENOP, SELL, SELP, SEMA4B, SEMA7A, SEPTIN2, SERPINA1, SERPINA10, SERPINA11, SERPINA3, SERPINA4, SERPINA5, SERPINA6, SERPINA7, SERPINB1, SERPINB6, SERPINC1, SERPIND1, SERPINE1, SERPINE2, SERPINF1, SERPINF2, SERPING1, SFN, SFRP4, SFTPD, SH3BGRL3, SHBG, SLC2A1, SLC38A10, SLC39A10, SLC3A2, SLC4A1, SLPI, SNCA, SNED1, SOD3, SPARC, SPARCL1, SPINK5, SPON1, SPP2, SPTA1, SPTB, SRC, SRGN, SSC5D, ST3GAL6, ST6GAL1, ST6GALNAC1, STC2, STIP1, STOM, SUMF2, SUN3, SVEP1, TAGLN, TAGLN2, TALDO1, TBCA, TCN2, TCP1, TEK, TF, TFPI, TFRC, TGFB1, TGFB1I1, TGFB2, TGFBI, TGFBR3, THBS1, THBS3, THBS4, TIMP1, TIMP2, TIMP3, TJP2, TKFC, TLL2, TLN1, TMEM132C, TMPRSS6, TMSB4X, TNC, TNXB, TOR2A, TPI1, TPM4, TPP1, TRAP1, TREML1, TSKU, TSPAN9, TTR, TUBA1B, TUBA1C, TUBA4A, TUBA4B, TUBA8, TUBB, TUBB1, TUBB4B, TXN, TXNDC5, TXNL1, TYMP, UBA1, UBASH3B, UBE2L3, UBE2O, UFM1, UMOD, UNC13D, USP14, UXS1, VASN, VASP, VAT1, VCAM1, VCAN, VCL, VCP, VEGFC, VIM, VNN1, VTA1, VTN, VWF, WARS1, WDR1, XPNPEP2, XYLT2, YKT6, YOD1, YWHAB, YWHAE, YWHAZ, ZYX

Column: ADVS-12-2413713-s002.xlsx-different_serum_concentration-PG_Genes; ADVS-12-2413713-s002.xlsx-different_serum_concentration-PG_Genes_1; ADVS-12-2413713-s002.xlsx-different_serum_concentration-PG_Genes_2; ADVS-12-2413713-s002.xlsx-different_serum_concentration-PG_Genes_3
Genes (551): A1BG, A2M, ABI3BP, ABRACL, ACTB, ACTBL2, ACTG1, ACTN1, ACTR2, ACTR3, ADAMDEC1, ADAMTSL4, ADH4, AFM, AGRN, AGT, AHSG, AK1, ALAD, ALB, ALDOA, AMBP, ANG, ANGPT1, ANGPTL3, ANGPTL6, ANK1, ANTXR1, ANTXR2, ANXA1, APCS, APMAP, APOA1, APOA2, APOA4, APOA5, APOB, APOC1, APOC2, APOC3, APOC4, APOD, APOE, APOF, APOH, APOL1, APOM, APP, APRT, ARAP1, ARHGAP18, ARHGAP4, ARHGDIB, ARPC1B, ARPC2, ARPC3, ARPC4, ARPC5, ATF6B, ATP2A3, ATP5F1A, ATP5F1B, AZGP1, AZU1, B2M, B4GALT1, BCHE, BDNF, BLVRB, BMP1, BPI, BPIFB1, C1QA, C1QB, C1QC, C1QTNF3, C1R, C1RL, C1S, C1orf56, C2, C3, C4A, C4B, C4BPA, C4BPB, C5, C6, C7, C8A, C8B, C8G, C9, CALML5, CAMP, CAP1, CAPN1, CAPNS1, CAPZB, CAVIN2, CCL14, CCL16, CCL18, CCL5, CCN2, CCN5, CCT3, CCT4, CCT7, CD14, CD36, CD44, CD47, CD5L, CD9, CDC42, CDH1, CDHR5, CDK2, CETP, CFB, CFD, CFH, CFHR1, CFHR2, CFHR3, CFHR5, CFI, CFL1, CFP, CHAD, CHI3L1, CHID1, CILP, CKM, CLEC3B, CLIC1, CLSTN1, CLTC, CLU, COCH, COL12A1, COL18A1, COL1A1, COL6A1, COL6A2, COL6A3, COLEC10, COLEC11, COMP, CORO1A, CORO1C, CP, CPB2, CPN1, CPN2, CPXM1, CRTAC1, CSRP1, CST3, CTSC, CTSG, CTSH, CTSS, CTSW, CXCL12, CYB5R3, CYFIP1, DCXR, DEFA3, DIAPH1, DIPK2A, DMTN, DOK3, DSC3, DSG1, ECM1, EFEMP1, EHD1, EHD3, EIF4G3, EIF5A, ELANE, EMILIN1, ENO1, ENO3, ENPP2, EXT1, EZR, F10, F11, F11R, F12, F13A1, F13B, F2, F5, F7, F8, F9, FBLN1, FBLN7, FBN1, FCGBP, FCN1, FCN2, FCN3, FERMT3, FETUB, FGA, FGB, FGFBP2, FGG, FGL2, FHL1, FLNA, FN1, FSTL1, FUT8, FYB1, G6PD, GAPDH, GC, GGH, GLG1, GNAI2, GNB1, GP1BA, GP1BB, GP5, GP9, GPLD1, GPT2, GPX1, GPX3, GRN, GSN, GSTO1, GSTP1, GSTT1, H1-5, H2AC21, H3C1, H4C1, HABP2, HAMP, HBA1, HBB, HBD, HBG1, HGFAC, HLA-A, HMGB2, HP, HPR, HPRT1, HPSE, HPX, HRG, HRNR, HSP90B1, HSPA5, HSPA8, HSPE1, HSPG2, HTRA1, HYOU1, ICAM1, IDH2, IGF1, IGF2, IGFALS, IGFBP2, IGFBP3, IGFBP4, IGFBP5, IGFBP6, IGFBP7, IGLL1, ILF2, ILK, INHBB, INHBC, INHBE, INSL3, IST1, ITGA2B, ITGA6, ITGAM, ITGB1, ITGB3, ITIH1, ITIH2, ITIH3, ITIH4, ITM2B, JCHAIN, KLKB1, KNG1, KPNB1, KPRP, KRT1, KRT10, KRT14, KRT16, KRT2, KRT5, KRT6A, KRT6B, KRT78, KRT9, KRTDAP, LBP, LCAT, LCN2, LCP1, LDHA, LDHB, LEAP2, LECT2, LGALS3, LGALS3BP, LGALSL, LIMS1, LIPG, LOC102724971, LPA, LRG1, LTBP1, LTF, LUM, LYZ, MAN1A1, MAN1A2, MAPRE1, MAPRE2, MARCO, MASP1, MASP2, MBL2, MDH2, MED30, MFAP5, MGAT1, MGP, MIF, MINPP1, MMP1, MMP14, MMP3, MMP9, MMRN1, MNDA, MPIG6B, MPO, MPP1, MSN, MST1, MYH9, MYL6, NAP1L1, NAPA, NOTCH3, NOTUM, NPNT, NRGN, NRP1, OAF, OLA1, OLFML1, OLFML3, ORM1, ORM2, OSTF1, P4HB, PAM, PAMR1, PARVB, PCBP2, PCOLCE, PCOLCE2, PCSK6, PCSK9, PCYOX1, PDCD10, PDGFA, PDGFB, PDGFC, PDGFD, PDIA3, PEBP4, PECAM1, PF4, PF4V1, PFKP, PFN1, PGK1, PGLYRP2, PIGR, PKM, PLA1A, PLA2G7, PLAT, PLEK, PLG, PLTP, PON1, PON3, POSTN, PPBP, PPIA, PPIB, PRAP1, PRDX2, PRDX5, PRDX6, PRG2, PRG4, PRNP, PROC, PROS1, PRTN3, PTGDS, PTP4A2, PTPRJ, PXDN, PZP, QSOX1, RAB10, RAB15, RAB27B, RAB35, RAC2, RAN, RAP1A, RAP1B, RAP2B, RARRES2, RASA3, RASGRP2, RBP4, REG3A, RELN, RHOA, RNASE1, RNASE3, RNASE4, RNASE6, RPS10, RPS2, RSU1, S100A11, S100A12, S100A4, S100A7, S100A8, S100A9, SAA1, SAA4, SBSN, SELENOP, SELL, SEPTIN2, SERPINA1, SERPINA10, SERPINA11, SERPINA3, SERPINA4, SERPINA5, SERPINA7, SERPINC1, SERPIND1, SERPINE1, SERPINE2, SERPINF1, SERPINF2, SERPING1, SFTPB, SHBG, SLC25A5, SLC2A1, SLC39A10, SLC4A1, SLPI, SNED1, SNRPE, SPINK5, SPP2, SPTA1, SPTB, SRC, SRGN, SSC5D, ST13, ST3GAL6, ST6GAL1, STC2, STIP1, STOM, SVEP1, SYK, TAGLN2, TBXAS1, TCN2, TF, TFPI, TGFB1, TGFB2, TGFBI, THBS1, THBS4, TIMP1, TIMP3, TKT, TLN1, TMSB4X, TNC, TNN, TNXB, TPI1, TPM4, TPP1, TSKU, TTK, TTR, TUBA1A, TUBA1C, TUBA4A, TUBA4B, TUBA8, TUBB, TUBB1, TXN, TYMP, UNC13D, USP14, UXS1, VASP, VCL, VCP, VEGFC, VIT, VTA1, VTN, VWF, WARS1, WDR1, YWHAQ, YWHAZ, ZG16, ZYX
